Paper: PMC4412971
Source: Rummagene, which extracts columns of genes from supplementary tables. Genes are given as human symbols even where the study used another organism, and not in the table's order.

Column: main.nxml--Protein
Caption: with scores 0.721, 0.651, 0.598, 0.581, 0.491, 0.485, 0.458, 0.457, 0.447 and 0.425 respectively (**Table 2**)  TGFBR3 functional partners depicted by STRINGTGFB2INHABAMBICARD10RUFY2TGFB3TGFBR1GPR177PLXND1TGFBR2
Genes (10): BAMBI, CARD10, WLS, PLXND1, INHA, RUFY2, TGFBR1, TGFBR2, TGFB2, TGFB3
